Paper: PMC3407067
Source: Rummagene, which extracts columns of genes from supplementary tables. Genes are given as human symbols even where the study used another organism, and not in the table's order.

Column: pone.0042039.s003.xlsx-Sheet1-Unnamed_3
Caption: by mapping the sequence reads described herein to a 3′ UTR database (Table S2; **Table S3**)  3′ UTR of genes targeted by highly abundant miRNA in porcine skeletal muscle as predicted by TargetScan. 3′ UTR expressed in porcine skeletal muscle (UTR_ID) were evaluated to computationally identify predicted miRNA binding sites by TargetScan (PREDICTED_miRNA_BINDING_SITES_TARGETSCAN). KEGG pathway (PATH_ID, PATHWAY_DESCRIPTION) was identified for each of the targeted genes (GENBANK ID, GENE_ID, GENE_SYMBOL) associated with the expressed 3′ UTR.(XLSX)  Click here for additional data file
Genes (774): A2M, ABLIM1, ACACA, ACACB, ACADM, ACADS, ACADSB, ACOT8, ACSL3, ACSL4, ACSL5, ACVR1, ACVR2B, ADAM17, ADCY4, ADM, ADSS1, ADSS2, AGK, AGPAT1, AGPAT2, AGPAT3, AGPAT4, AHCY, ALDH18A1, ALDH2, ALDH6A1, ALG11, ALG2, ANAPC5, ANAPC7, ANGPT1, AOC1, AP1G2, AP3B1, AP3M1, AP3S2, APEX1, APH1A, APOA2, APP, AR, ARAF, AREG, ARG1, ARG2, ARHGEF11, ARPC3, ASIP, ATF6B, ATG4D, ATIC, ATP1A4, ATP2A2, ATP5F1E, ATP5MC1, ATP5PB, ATP6V1A, ATP6V1D, ATP6V1E1, ATP6V1G1, ATP6V1H, AVPR2, B3GALNT1, B3GNT5, BCAS2, BCL10, BCL2L1, BCO1, BCR, BDNF, BECN1, BIRC5, BLM, BLNK, BMAL1, BMP4, BMP5, BMPR1B, BMS1, BTG1, BTG2, BTG3, BTRC, BUB3, C1QA, C2, C3, C4A, C6, CA2, CA3, CACNG1, CALCRL, CAMK2D, CAMK2G, CAMKK2, CAPN1, CAPN2, CASP8, CAT, CAV1, CAV2, CCDC6, CCL2, CCL5, CCNA1, CCND2, CCNG1, CCR1, CCR2, CCR5, CCR9, CCS, CD164, CD247, CD34, CD3D, CD3E, CD3G, CD47, CD55, CD59, CD9, CDK1, CDK4, CDK5R1, CDKN1A, CDKN1B, CDKN2B, CELA2A, CFB, CFL2, CHAT, CHD8, CHEK2, CHST15, CKM, CKMT2, CLCA4, CLPS, CNOT7, COASY, COL14A1, COL17A1, COL5A1, COL5A2, COL5A3, COL6A3, COMT, COPA, COQ6, COX17, COX6C, COXFA4L2, CPB2, CPE, CPT1A, CPT1B, CRAT, CREB1, CRH, CRK, CS, CSF3, CSNK2B, CSTF1, CSTF2T, CTH, CTNNB1, CTSB, CTSD, CTSH, CTSL, CTSZ, CUL7, CXCL2, CXCL8, CXCR6, CYCS, CYP1A1, CYP39A1, CYP51A1, DAD1, DBI, DCN, DCT, DDC, DDO, DDOST, DDX20, DES, DGAT1, DHRS4, DKC1, DLAT, DLD, DLL4, DLST, DMD, DNAJB11, DNAJB12, DNAJC6, DNM1, DNMT1, DNMT3A, DOK1, DPP4, DPYD, DPYS, DSG1, ECI2, EDC3, EDN1, EDNRB, EEF1A1, EGF, EGFR, EIF2AK2, EIF2B1, EIF4A1, EIF4A2, EIF4A3, EIF4E2, ENO3, ENPEP, ENPP1, ENTPD4, ENTPD5, EP300, EPB41L1, ERO1A, ERP29, EXOSC3, F5, FADD, FAS, FAU, FBP1, FCER1G, FCGR1A, FCGR3B, FDPS, FGFR1, FH, FLAD1, FLT1, FMO1, FMO5, FOLR2, FOXO1, FSHB, FTH1, FUT1, FUT8, FZD3, GALM, GALNS, GALNT15, GANAB, GAST, GATM, GBA1, GCG, GCNT2, GH1, GHRL, GK, GLO1, GMPR, GNA14, GNG12, GNRHR, GOT1, GPD1, GPI, GPX1, GPX3, GPX6, GRB2, GRK3, GRK5, GRM4, GSK3B, GTF2B, GTF2H3, GZMB, H2AZ1, H3-3A, HADH, HADHA, HEATR1, HERC1, HEXB, HIF1A, HK2, HKDC1, HMBS, HMGB1, HMOX1, HNF4G, HPRT1, HPSE, HS2ST1, HS3ST6, HSD11B1, HSD17B4, HSD17B7, HSD17B8, HSD3B1, HSP90AB1, HSPD1, HTR2B, ICAM1, ICAM2, ID2, IDE, IDH2, IDH3A, IDH3B, IFI30, IFIT1, IFNA1, IFNGR2, IGF1, IGF1R, IGFBP3, IKBKB, IL17RB, IL2, IL2RA, IL6ST, INHBA, INSRR, ISG15, ITGA5, ITGAV, ITGB1, ITGB3, ITPK1, IVD, JAG1, JAK1, JAK2, JUP, KCNJ13, KCNK10, KCNMB4, KCNQ5, KEAP1, KIT, KITLG, KLKB1, KMO, KYAT3, L2HGDH, LALBA, LAMP1, LAMP2, LCLAT1, LEPR, LGMN, LIMK2, LIPE, LMBRD1, LNPEP, LPCAT4, LPL, LRRK2, LSG1, LTB, LY96, LYZ, M6PR, MAGED1, MAGI3, MAN1A1, MAN2A2, MAN2C1, MAOB, MAP2K1, MAP3K4, MAPK8, MAPKAPK3, MAPKAPK5, MASP1, MAT2B, MCEE, MCM3, MCM4, ME1, MEF2C, MEP1A, MGAT4C, MGLL, MGST1, MITF, MLH3, MMAB, MMP14, MMP9, MMUT, MOCS3, MOS, MPI, MPZL1, MS4A2, MSMO1, MSN, MT1A, MTR, MTTP, MX1, MYC, MYH7, MYL11, MYL9, NAMPT, NBN, NCBP2, NCKAP1L, NDST2, NDUFS2, NEIL1, NEIL3, NEO1, NEUROD1, NFATC4, NFYB, NHEJ1, NHERF2, NLN, NME4, NOG, NOP58, NOS3, NOTCH4, NPC2, NPPB, NPR1, NR1H3, NR3C1, NRAS, NSDHL, NTRK3, NUP133, NUP153, NUP188, NUP43, OAS2, OGT, OPRM1, OTC, OXCT1, OXTR, P2RY1, P2RY2, P4HA1, PABPC1, PABPC1L, PAFAH1B1, PAK5, PAK6, PAN2, PANK1, PARK7, PCK2, PDE3A, PDE4A, PDE4B, PDK1, PDX1, PDXK, PECAM1, PEMT, PEX3, PEX6, PFKFB1, PFKFB4, PFKM, PGK1, PGK2, PHGDH, PHKA1, PIGA, PIK3CG, PIM1, PISD, PKM, PKMYT1, PLA2G4B, PLAU, PLCD4, PLN, PLTP, PMM1, PMVK, PNLIPRP1, PNP, POLG, POLL, POLR1C, POLR1H, POLR3D, PON3, PPIL2, PPOX, PPP1CB, PPP2CA, PPP2R1A, PPP2R2A, PPP2R5A, PPP2R5D, PPP3CA, PPP3CC, PPT2, PRDX6, PRF1, PRKAG1, PRKAG3, PRKAR1A, PRKG1, PRL, PRPF19, PRPF3, PRPF38B, PRPF40A, PRRT2, PSAP, PSMB4, PSMB8, PSMC1, PSMC5, PSMD14, PSMD4, PSME1, PSME2, PSME3, PSTPIP1, PTEN, PTGER3, PTGS1, PTH1R, PTPN1, PTPRB, PTPRR, QDPR, RAB11FIP2, RAB13, RAB22A, RACK1, RAD51, RAD52, RAD54L, RAE1, RAMP2, RAN, RAP1A, RARA, RASGRF1, RB1, RBM8A, RBMX, RBPJL, RCL1, RCOR1, RDH10, RDX, RENBP, RET, RFC4, RFC5, RHO, RIGI, RNASEL, RNF5, RORA, RPL10A, RPL11, RPL12, RPL22, RPL30, RPL32, RPL5, RPL6, RPL7, RPN2, RPP30, RPS10, RPS12, RPS15, RPS18, RPS24, RPS28, RPS4X, RPSA, RRM2B, RUNX1T1, RXRB, RXRG, RYR1, S1PR5, SAR1B, SAT1, SAT2, SCARB1, SCD, SCD5, SDC2, SDC4, SDHD, SEC22B, SEC23A, SEC24C, SEC61A1, SELE, SELL, SELP, SEMA3B, SEMA6C, SEPHS2, SERPINB1, SERPINB10, SERPINE1, SERPING1, SETDB1, SF3A1, SF3B1, SF3B4, SGCD, SGMS1, SH3GLB2, SHC1, SHC3, SIRPA, SKIC2, SKIC8, SLC10A1, SLC11A1, SLC11A2, SLC15A1, SLC1A1, SLC26A6, SLC27A1, SLC27A2, SLC2A4, SLC30A1, SLC3A1, SLC4A4, SLC5A1, SLC7A7, SLC9A1, SLK, SMAD3, SMAD4, SMAD9, SMAP2, SMC3, SMG5, SMPD4, SNAI2, SNRPC, SNU13, SNUPN, SOCS2, SOD2, SORBS1, SORD, SPCS1, SPI1, SPP1, SPTLC2, SQLE, SRC, SRP54, SRSF1, SRSF5, SRSF9, SSB, SSH1, ST3GAL4, ST6GALNAC2, STAM2, STAT2, STAT6, STEAP1, STMN1, STX16, SUCLG1, SUFU, SULT2A1, SUMO2, SUV39H2, SYK, TAB1, TAC3, TAF11, TAF5, TAF5L, TANK, TAP1, TAP2, TAS1R3, TBXAS1, TCF7L2, TCN2, TEK, TFAM, TGFB1, TGFB3, TGS1, THBD, THBS1, THBS3, THOP1, THRA, TKT, TLR7, TLR9, TNC, TNF, TNFRSF1A, TNFSF13B, TNNC2, TNXB, TOB1, TPI1, TPM3, TPM4, TRAM1, TSPO, TSTD1, TUBA1B, TUBA4A, TUBB, TUBB2A, TXNL4A, TXNRD1, TYK2, TYR, TYRP1, UAP1, UBA52, UBE2C, UBE2L3, UBE2Q1, UBE3B, UBOX5, UCHL1, UFD1, UGCG, UGP2, ULK1, UROS, USP8, VANGL1, VCAM1, VCP, VDAC1, VDAC2, VEGFA, VEGFD, VNN2, VPS28, VTN, WDR3, WEE2, WWP1, XCR1, XIAP, XPNPEP2, YWHAB, YWHAZ, ZBP1

Column: pone.0042039.s004.xlsx-Sheet1-Unnamed_3
Caption: (817 3′ UTR), there were 178 that demonstrated overlap between the two analysis programs (**Table S4**)  Overlap of 3′ UTR that contain predicted miRNA binding sites. 3′ UTR expressed in porcine skeletal muscle were evaluated to computationally identify miRNA binding sites with MiRanda and TargetScan. Overlap of 3′ UTR (UTR_ID) between MIRANDA and TargetScan was determined.(XLSX)  Click here for additional data file
Genes (177): ACACB, ACADM, ACADSB, ADSS2, AGPAT2, AGPAT3, AHCY, AP3M1, APP, ARAF, ATP2A2, ATP5PB, ATP6V1E1, ATP6V1G1, BECN1, BTG2, BUB3, CALCRL, CAMK2D, CAT, CAV2, CCNG1, CD164, CD34, CD47, CD59, CDK4, CDKN1A, CDKN1B, CFL2, COASY, COL14A1, COL5A2, COL5A3, CRAT, CSTF1, CTSL, CYCS, DAD1, DCN, DDO, DLAT, DLD, DLST, DPP4, DPYD, EGFR, ENTPD4, EP300, ERP29, F5, FBP1, FMO1, FOLR2, FTH1, GALNT15, GBA1, GLO1, GMPR, GNRHR, GOT1, GPD1, GPX1, GRK3, HADH, HADHA, HK2, HMBS, HMGB1, HS3ST6, HSD11B1, HSD17B4, IDE, IDH3A, IFNGR2, IVD, JAK1, KCNMB4, KCNQ5, L2HGDH, LAMP2, LMBRD1, LNPEP, LPL, LRRK2, M6PR, MAP2K1, MAT2B, MCM4, ME1, MEF2C, MITF, MMP14, MMUT, MSMO1, MSN, MTR, NAMPT, NBN, NEIL1, NEO1, NHEJ1, NOP58, NR3C1, NUP153, OGT, OXCT1, P2RY1, PANK1, PFKFB4, PHKA1, PISD, PLN, POLG, PPP1CB, PPP2R2A, PPP3CA, PPT2, PRKAG1, PRKAR1A, PRPF40A, PSAP, PSMC1, PSMD14, PTPRB, RAB11FIP2, RAB13, RAN, RB1, RBM8A, RDX, RORA, RPN2, RPP30, RPS18, RPS24, RPS28, SDC2, SDC4, SDHD, SEC22B, SEC24C, SEC61A1, SELL, SEMA6C, SF3B1, SGMS1, SLC3A1, SMAD3, SMAD4, SMC3, SMG5, SNUPN, SOCS2, SORBS1, SPTLC2, STAM2, STX16, SUMO2, SUV39H2, TANK, TEK, TFAM, THBS1, TNFRSF1A, TPM4, TRAM1, TSTD1, TXNRD1, UAP1, UBA52, UGP2, USP8, VCP, VDAC1, WEE2, WWP1
